Paper: PMC10279700
Source: Rummagene, which extracts columns of genes from supplementary tables. Genes are given as human symbols even where the study used another organism, and not in the table's order.

Column: 41467_2023_38864_MOESM3_ESM.xlsx-Art-MS_quant-Gene
Genes (937): AASDHPPT, ABCF1, ACACA, ACIN1, ACLY, ACP1, ACTB, ACTC1, ACTN4, ADCY8, ADPGK, ADRM1, AFG3L2, AGPS, AHCY, AHNAK, AIMP2, AKAP12, AKAP8, AKAP8L, AKR1C2, ALDH18A1, ALDOA, ALG13, ALKBH5, ALYREF, ANKFY1, ANP32B, ANXA1, ANXA2, ANXA6, AP3D1, APEX1, ARAF, ARGLU1, ARHGAP23, ARHGEF10, ARHGEF7, ARL6IP4, ATAD3B, ATP1A1, ATP2A2, ATP5F1A, ATP5F1B, ATP5F1C, ATP5ME, ATP5MF, ATP5MG, ATP5PB, ATP5PD, ATP5PO, AUP1, AURKB, AVEN, BAG2, BAG6, BCAS2, BCLAF1, BMS1, BOLA2, BRD2, BRD9, BTF3, BUB3, C10orf88, C19orf47, C19orf53, C1QBP, C1orf35, C4A, CACTIN, CAD, CALM1, CALU, CAMSAP3, CANX, CAP1, CAPN2, CAPRIN1, CAPZA1, CAPZB, CARM1, CBS, CBX3, CCAR1, CCAR2, CCDC59, CCDC8, CCNDBP1, CCT2, CCT3, CCT4, CCT5, CCT6A, CCT6B, CCT7, CCT8, CDC27, CDC37, CDK11A, CDK12, CDK4, CDKN2A, CFL1, CHD4, CHEK1, CHERP, CHTOP, CIRBP, CKAP4, CKAP5, CLNS1A, CLTA, CLTC, CMBL, CNIH4, CNN3, CNOT2, CNOT3, CNTNAP5, COMMD8, COPA, COPB1, COPB2, COPE, COPG1, COPRS, COPS2, COPS3, COPS4, COPS5, COPS6, COXFA4, CPNE3, CPSF6, CRKL, CRYZL1, CSDE1, CSE1L, CSK, CSRP2, CSTB, CSTF1, CTAG2, CTPS1, CTR9, CTTN, CWC22, CWC25, CWF19L2, CYFIP1, DALRD3, DARS1, DAZAP1, DCAF7, DCTN1, DCXR, DDB1, DDX1, DDX17, DDX18, DDX3X, DDX41, DDX46, DDX49, DDX5, DDX56, DDX6, DEK, DENR, DHCR24, DHPS, DHX15, DHX36, DHX38, DHX40, DHX9, DIAPH1, DICER1, DNAJA1, DNAJA2, DNAJA4, DNAJB8, DNAJC7, DNAJC8, DOCK7, DRG1, DSP, DTHD1, DUT, DVL3, DYNC1H1, DYNLL2, E2F7, ECT2L, EDF1, EEF1A1, EEF1B2, EEF1D, EEF1E1, EEF1G, EEF2, EFHD1, EFTUD2, EIF1, EIF1AD, EIF1AX, EIF3A, EIF3B, EIF3C, EIF3D, EIF3E, EIF3F, EIF3G, EIF3H, EIF3I, EIF4A1, EIF4B, EIF4E, EIF4E2, EIF4ENIF1, EIF4G1, EIF4H, EIF5A, EIF5B, ELAVL1, ELP1, ELP2, EMD, ENAH, ENO1, ENY2, EPB41L2, EPPK1, EPRS1, ERH, ESYT1, ESYT2, EWSR1, EXOSC6, EZR, FAM133B, FAM217B, FAM32A, FARSA, FASN, FBL, FBXO3, FDFT1, FEN1, FIP1L1, FKBP4, FKBP8, FLII, FLNA, FLNB, FRG1, FTSJ1, FUBP3, FUS, FXR1, G3BP1, G6PD, GAPDH, GAR1, GART, GATAD2A, GCN1, GIGYF2, GLB1L3, GMPS, GNB1, GNL3L, GOLGB1, GPS1, GPX4, GRB2, GRIN2B, GSPT1, GSTM3, GTF2F1, GTF2F2, GTF2I, GTF3C1, GTF3C2, GTF3C3, GTF3C5, GTPBP1, H1-6, H2AC20, H2AZ2, H2BC18, H3C14, H4C9, HACD3, HAT1, HCFC1, HDAC1, HDAC2, HDAC6, HDGF, HDGFL2, HECTD1, HINT1, HLA-C, HMGA1, HMGB1, HMGB2, HMGN1, HMGN2, HMGN4, HNRNPA0, HNRNPA1, HNRNPA2B1, HNRNPA3, HNRNPC, HNRNPD, HNRNPDL, HNRNPF, HNRNPH1, HNRNPH2, HNRNPK, HNRNPL, HNRNPM, HNRNPR, HNRNPU, HNRNPUL1, HOXA5, HPRT1, HSD17B10, HSP90AA1, HSP90AB1, HSP90B1, HSPA1A, HSPA4, HSPA5, HSPA6, HSPA8, HSPA9, HSPD1, HSPH1, HTATSF1, HUWE1, IARS1, IKBIP, ILF2, ILF3, IMPDH2, INPP5K, IPO5, IPO7, IPO8, IQGAP1, IVNS1ABP, IWS1, JAK1, KATNAL2, KCTD17, KCTD2, KCTD5, KDELR2, KDM5B, KHDRBS1, KHSRP, KIF11, KIF5B, KLC1, KPNA1, KPNA2, KPNA3, KPNA4, KPNB1, KPRP, KRT1, KRT18, KRT9, LCLAT1, LDHA, LEO1, LGALS1, LIMD1, LMNA, LMNB1, LPCAT1, LRPPRC, LRRC47, LRRC59, LSM14A, LSM14B, LSM4, LUC7L, LUC7L2, LUC7L3, MACO1, MAIP1, MAP1B, MAP2K3, MAP3K7, MAP4, MAP7, MAP7D3, MAPK1, MARCKSL1, MARS1, MAT2A, MATR3, MAZ, MBD3, MCCC2, MCM2, MCM3, MCM4, MCM5, MCM6, MCMBP, MCTS1, MDN1, MED19, MFAP1, MGA, MIA3, MIF, MOB2, MORF4L2, MPG, MRE11, MRPL19, MRPL33, MRPL34, MRPL41, MRPL57, MRPS27, MSH6, MTA1, MTA2, MTHFD2, MYCBP, MYH10, MYH9, MYL1, MYL12A, MYL6, NACA, NAF1, NANOGNB, NAP1L1, NAP1L4, NASP, NCAPD2, NCAPG, NCAPH, NCBP3, NDUFAF4, NEURL4, NHP2, NIFK, NIPBL, NKAP, NKAPD1, NLRP10, NME1, NME2, NOC4L, NOL10, NOLC1, NONO, NOP14, NOSIP, NPM1, NPRL3, NRDE2, NSRP1, NSUN2, NSUN4, NT5C2, NT5DC2, NUCLEOLIN, NUDC, NUDT14, NUDT21, NUP107, NUP133, NUP155, NUP160, NUP50, NUP85, NUP98, OCSTAMP, OSM, OTOF, OTUD4, P4HB, PABPC1, PAF1, PAICS, PALM2AKAP2, PCBP1, PCBP2, PCDH9, PCLAF, PCMT1, PDAP1, PDIA3, PDIA6, PDLIM5, PDS5A, PEAK1, PEAK3, PEF1, PEG10, PELO, PFDN2, PFKFB3, PFKP, PFN1, PFN2, PGAM5, PGRMC1, PHAX, PHB1, PHB2, PHF6, PIK3C2A, PIN4, PINX1, PIP5K1A, PKM, PLEC, PLEKHS1, PLS3, PNISR, PNKD, PNN, POLDIP3, POLR1B, POLR1D, POLR1F, POLR2A, POLR2B, POLR2C, POLR2E, POLR2H, POP1, PPHLN1, PPIA, PPIB, PPIG, PPIL1, PPIL2, PPIL3, PPIL4, PPM1A, PPM1G, PPP1CB, PPP2CB, PPP2R1A, PPP2R2A, PPP2R2D, PPP3CA, PPP4R2, PPP4R3A, PPP5C, PPP6C, PRDX1, PRDX2, PRDX3, PRDX4, PRDX6, PRKAR2A, PRKD1, PRKD2, PRKD3, PRKDC, PRMT1, PRMT5, PRMT6, PRP4K, PRPF19, PRPF31, PRPF38A, PRPF38B, PRPF4, PRPF40A, PRPF8, PRPS1, PRRC2A, PRRC2C, PSMA1, PSMA2, PSMA3, PSMA4, PSMA5, PSMA6, PSMA7, PSMB1, PSMB2, PSMB3, PSMB4, PSMB5, PSMB6, PSMB7, PSMC1, PSMC2, PSMC4, PSMC5, PSMC6, PSMD1, PSMD11, PSMD12, PSMD13, PSMD14, PSMD2, PSMD3, PSMD4, PSMD6, PSMD7, PTBP1, PTGES3, PTMA, PTPRF, PTPRO, PUF60, QARS1, QKI, QPCTL, RAB3GAP1, RAB7A, RABL6, RAC2, RAN, RANBP2, RAP1B, RARS1, RASAL3, RBBP4, RBBP6, RBBP7, RBIS, RBM10, RBM14, RBM15, RBM25, RBM27, RBM3, RBM39, RBM6, RBM8A, RBMX, RBMX2, RCC1, RCC2, RCN2, RESF1, RIF1, RIOK1, RNF180, RNF40, RNPS1, ROCK1, ROCK2, RP9, RPA1, RPL11, RPL17, RPL22, RPL22L1, RPL23, RPL23A, RPL24, RPL31, RPL38, RPL4, RPL7L1, RPLP0, RPN1, RPRD2, RPS10, RPS12, RPS13, RPS14, RPS15, RPS15A, RPS16, RPS17, RPS18, RPS2, RPS20, RPS23, RPS24, RPS25, RPS26, RPS28, RPS3A, RPS4X, RPS5, RPS7, RPS8, RPS9, RRP36, RSRC1, RSRC2, RTCB, RTF1, RTF2, RTN3, RTRAF, RUVBL1, RUVBL2, S100A10, S100A8, S100A9, SAFB, SAR1A, SARNP, SART1, SART3, SCYL2, SDHA, SDHB, SEC61A1, SEC61B, SELENON, SEPTIN11, SEPTIN2, SEPTIN7, SEPTIN9, SERBP1, SERF2, SF1, SF3A1, SF3A2, SF3A3, SF3B1, SF3B2, SF3B3, SF3B6, SFN, SFPQ, SFSWAP, SIAH1, SKP1, SLAIN2, SLC1A5, SLC25A1, SLC25A11, SLC25A3, SLC25A5, SLC25A6, SLC39A7, SLTM, SLU7, SMAP1, SMARCA4, SMARCAL1, SMARCC1, SMC1A, SMC2, SMC3, SMC4, SMCHD1, SMNDC1, SMU1, SNED1, SNIP1, SNRNP200, SNRNP27, SNRNP70, SNRPA, SNRPB, SNRPC, SNRPD1, SNRPD2, SNRPD3, SNRPE, SNRPF, SNRPG, SNW1, SNX9, SOCS4, SON, SPAG9, SPATA4, SPIN1, SPINDOC, SPTAN1, SPTB, SPTLC1, SREK1, SREK1IP1, SRP14, SRP9, SRPK1, SRPRA, SRPRB, SRRM1, SRRM2, SRRT, SRSF1, SRSF10, SRSF11, SRSF2, SRSF3, SRSF5, SRSF7, SRSF9, SSH1, SSRP1, STAG2, STARD9, STEEP1, STIP1, STK38, STRAP, STT3A, STUB1, SUB1, SUGT1, SUMO2, SURF4, SYNCRIP, TAB1, TAB2, TAF12, TAF15, TAF2, TAF4, TARDBP, TBC1D10B, TCEA3, TCOF1, TCP1, TECR, TERB1, TFG, THRAP3, TIMM50, TK1, TKT, TLN1, TMA16, TMA7, TMEM109, TMEM165, TMEM33, TMPO, TMPRSS2, TMX3, TNPO1, TNRC6B, TOP1, TPM3, TPR, TRA2A, TRA2B, TRAPPC2L, TRIM21, TRIM28, TRIP13, TRIP6, TRIR, TRMT112, TSLIG3A, TSLIG3B, TTC28, TTC4, TTN, TUBA1A, TUBA1B, TUBA1C, TUBAL3, TUBB, TUBB2B, TUBB4B, TUBB6, TUBB8, TXN, TXNDC12, TXNDC5, U2AF1, U2AF2, U2SURP, UBA1, UBA52, UBA6, UBAP2L, UBE2G2, UBE2L3, UBXN1, UCHL1, UPF1, USP15, USP7, USP9X, VAPA, VARS1, VCP, VDAC1, VDAC2, VIM, VTA1, WASHC2C, WASL, WDHD1, WDR13, WDR18, WDR26, WDR6, WDR77, WDR87, WRAP73, XIRP2, XPO1, XPO5, XRCC5, XRCC6, XRN2, YBX1, YLPM1, YTHDF1, YTHDF2, YWHAB, YWHAE, YWHAG, YWHAH, YWHAQ, YWHAZ, ZBTB24, ZC3H15, ZC3H4, ZC3HAV1L, ZCCHC17, ZMAT2, ZNF225, ZNF503, ZNF706, ZNF768, ZRANB2
